Paper: PMC11152128
Source: Rummagene, which extracts columns of genes from supplementary tables. Genes are given as human symbols even where the study used another organism, and not in the table's order.

Column: sciadv.adj4735_sm.pdf-2-LMX1A
Genes (9): OTX2 WNT5A MSX1 BMP6 BMP7 WNT2B MSX2 WNT3A BMP4

Column: sciadv.adj4735_sm.pdf-3-TCH1
Genes (11): FOXJ1 LMX1A KL E2F5 TTR TP73 HES1 AQP1 STC1 HES5 HES3

Column: sciadv.adj4735_sm.pdf-4-Z-scoDreMRT3
Genes (8): WNT8B VIT CHODL KLHL14 NRN1 RSPO2 OTX1 NMUR2

Column: sciadv.adj4735_sm.pdf-5-Unnamed_1
Genes (29): GJA3 CTNNBL1 CLDN19 CLDN18 CDH11 CLDN12 CLDN6 CDH7 PCDH18 CDH23 CDH4 JAM3 TJP3 LAMA4 CLDN11 CDH2 LAMC3 CDH5 CDH15 TJP2 LAMA3 GJC1 CLDN1 CLDN10 CDH3 CLDN4 CLDN3 CLDN23 CLDN5

Column: sciadv.adj4735_sm.pdf-7-Unnamed_1
Genes (6): CSPG4 SOX10 FOXO4 CLDN11 MBP CNP

Column: sciadv.adj4735_sm.pdf-11-CLDN2
Genes (10): LAMA4 LAMA3 CLDN4 CLDN19 GJA3 CDH23 LAMA1 CLDN3 LAMC3 CDH7

Column: sciadv.adj4735_sm.pdf-13-CRLF1
Genes (25): GREM1 PRKCH FOSL1 GDNF PSEN2 ALPK2 GPLD1 TNFSF9 PDE3A RRM2B NLRC4 GADD45B THBS1 ARHGEF6 TNFRSF10D PTGS2 DKK1 NGF BBC3 ZFP36 EGFR NTF3 TFAP2D SPRY1 NOS3

Column: sciadv.adj4735_sm.pdf-13-CRLF1_1
Genes (28): PTGS2 RRM2B GADD45B PSEN2 ALPK2 ZFP36 SPRY1 BBC3 GPLD1 NGF TNFRSF10D NOS3 EGFR GDNF NLRC4 NR4A1 ARHGEF6 TNFSF9 FOSL1 PDE3A GREM1 THBS1 SRPX NTF3 PRKCH TFAP2D DKK1 PLAUR
